Gene lists read by software from the paper's tables and supplementary files (Rummagene). Names were converted to human gene symbols, whatever the organism studied; row order is not kept.

Genes (1187): NOP2, INKA2, GSDME, MAPK7, KMT2D, TMOD2, SLC66A1, SLC43A1, SLC25A3, POR, NRP2, UNC5B, UBTF, PDIA3, PCDHGC3, LGR4, LRATD1, NEURL1, RCAN1, HTRA1, CHST3, MIMS1, MYL6B, PRPF4, SHB, PKD2, LTBR, MAPK1, FMNL3, ZNF746, TRIM22, EXOSC6, LCP1, ASB1, LRRC32, GCAT, RENBP, GCNT1, FOSL1, TMEM192, CHRNA9, TGM1, POM121C, C12orf75, CLIC4, TNFAIP8, SHC1, LOX, NFKBIB, DMBX1, TCF4, PTGFRN, IL24, SLC16A7, SLIT3, LDHA, MYL6, DBN1, H1-0, KLHL8, IDH2, LOXL2, OCIAD2, SRC, UNKL, ABL2, ACTN1, ATP1A2, KLLN, PELO, MTHFD2L, GJA1, KLHL5, TP53INP2, UBE2Z, DRAP1, MOCOS, SDC3, EHD2, MAP1LC3B, AHRR, LRRN3, UNC13D, TMSB4X, C11orf68, CA12, YWHAQ, RBMX, PHKA1, SEPHS2, VCAN, SDCBP, TNFRSF10D, SLC31A1, KITLG, MAP3K6, OLFML2A, GBP1, COL6A2, RHOA, RAB10, ID3, TRIM5, NGF, MYL9, DCAF6, MCAM, PRKACB, ITGA2, E2F7, SRGN, CDH3, FAM53C, UBAC1, ID2, ROBO1, AJUBA, TNS3, INPP4B, AKAP12, GPAT3, ARPC5L, CSF1, MGST3, TRIM25, LARP1, MYH9, NSMF, FKBP4, CPQ, SLC38A1, CSAD, PCDH7, ITGB1BP1, BHMT2, CNIH3, SIRPA, ANO8, PCYOX1, RRAD, HSDL1, DHCR7, TJP2, MAMLD1, GPCPD1, SCAMP4, PC, CAPS, MCC, SYNPO, IFIT1, PACC1, TOR4A, NAB1, GSN, GOLGA7B, CAV1, IAH1, HKDC1, NPLOC4, RPL22L1, GNPDA1, PALMD, REEP5, GYG1, FDPS, SBSN, POU2F2, CD2AP, DISP2, SFXN3, LIMA1, RPL7L1, C14orf132, SEC22B, UQCRC1, AGPAT3, GPC1, UBA7, AMD1, CLMN, JPT2, DMKN, COL8A2, HSPA5, BEND7, CPSF4, ATP6V0D1, TRIM16, CD46, NALCN, PLXNA3, DHCR24, EFEMP1, SLC3A2, PRUNE2, ARL6IP5, LIMD2, TSC22D3, TCIRG1, SLC1A3, PLD1, FERMT3, RAB31, MANF, C5AR1, NUP58, GSR, BHLHE40, KIAA1549, LIPA, SLK, BMPER, CTSB, APPL1, PPP1R12C, OSBPL10, CCR1, ATP5F1C, MT1E, MAP1B, VAC14, OAS2, VEGFC, FBXL13, ABCA1, CBLB, BEX1, ERV3-1, RPE, RIMS3, GATAD2A, YWHAZ, METTL9, ACLY, PDLIM5, ADAM19, ADAMTS6, THBS3, LSS, SEC11C, SPARC, M6PR, ZBTB2, RNMT, KRT80, SLC12A8, TCAF1, GSPT2, IER5L, MFAP3L, TLR3, KHSRP, SLC6A6, RAB27B, TCF25, KATNBL1, P2RX7, ZC3H18, SNTA1, ACSL4, PCDH18, TPCN1, NRXN3, RUVBL1, SELENOI, NFIB, EPHX1, MCTP2, MDM2, PPP2R1A, GNAI2, GOPC, ATP8B2, CH25H, TAGLN2, CTSL, TSPYL2, SLC7A8, FUT8, ARHGAP28, CCDC74A, PDIA4, SKIC3, RIT1, FBN1, FKBP15, KYNU, SMIM14, SCARB2, MAN1B1, FLNC, ALG2, IDH3G, CD163L1, GPBP1L1, TMEM54, AQP9, ZNF629, EPS8, MOXD1, ATP6V0A1, DTX3L, PRSS23, MLLT11, AKR1B10, PLXND1, SYBU, OXCT1, THSD4, DGLUCY, COTL1, LTBP1, EBP, UGCG, GPX4, CRIM1, TMTC1, OLFML3, MSMO1, TWF2, STAT1, CALR, FBXL19, PARG, PMAIP1, VIM, FER1L6, TIMP3, MORC2, NMB, AHR, EZR, ALDH3A2, ADAM10, DZIP1, PCID2, KLHL13, PSME1, PIM3, INF2, EXT1, VCL, VEGFA, SSBP2, NREP, ALDH2, MSI2, ABCC9, APLP2, KIFC3, ANKRD27, SEMA3B, TRAM2, DENND4B, CMTM3, TUSC3, NAMPT, GM2A, SNX12, SHMT2, GPNMB, TGFBI, LIMS1, AKIRIN1, ARLN, ODC1, SLC25A12, ITGAX, PTX3, ORAI1, PPP2CB, MAFG, NRIP3, ATP5F1B, MXD1, DDX60, CD63, SPHK1, DCK, DBI, YDJC, MGAT5, MMP2, GSTP1, SAR1B, ATP6V0D2, ATF3, WTAP, TIMP2, ALDH3B1, GPX8, ZBTB38, FN1, SLC7A11, GDI2, RAB1A, TMX3, ABL1, ASPH, JAKMIP2, BAIAP2, TMEM14A, NPTXR, SEMA3C, IL13RA1, DHRS3, SH2B3, MXD4, FKBP9, C1R, ENPP2, IRF5, TTC29, TXNRD1, UCHL1, CHI3L1, IL23A, HSPA6, ARHGEF6, RRAS, WAC, TBC1D4, OSGIN2, RARG, NQO1, KEAP1, PCCA, EML5, UTP4, SLC66A3, IRS1, SEC61G, BRSK1, DNAJB1, NDFIP1, SCD, QSOX1, PLAU, SNTB2, MYO10, CD109, MXRA8, ADRM1, AVEN, CCNG1, ABCC2, BLVRB, BICC1, TSPAN3, MYH15, ADD3, BTN3A3, GK, PPM1L, SAMD9, EPB41L2, ENDOD1, ATF5, ADAMTS1, TBC1D2, VGF, BACE2, PTPRR, CEND1, WDR26, TUBA1A, TMEM233, SLC25A1, UBE2H, HS3ST2, ICAM1, ANO5, PARM1, PLEKHO1, ZDHHC16, CDC37, IL6ST, KCTD12, HDGF, DDX10, MYDGF, FADS2, FADS1, TCF7, MDN1, PGK1, IL17RA, MAFB, ANXA4, S100A11, STAMBPL1, GBP2, COPRS, RRM2B, XIAP, TMEM33, FRMD7, KDSR, CTBP2, CC2D2A, ITGA3, PIP5KL1, GALNT11, AFAP1L1, CUL3, RAB11FIP2, TRAF3, SEL1L3, MIA3, BCAT1, ZFYVE27, KCNJ2, XPC, SLC43A3, RUBCNL, CPA4, TPRA1, MACROH2A1, POLR3E, SEMA3E, SELENON, CADPS, TMEM161B, FBXO27, ATP2B1, CCDC186, ETV4, HNRNPUL1, HLA-DRB5, HPCAL1, NCOA4, PPARA, SNTB1, SAMD9L, TXNDC16, FAM114A1, NCOA3, MTSS2, FLYWCH1, PLK2, ABHD12, SLC39A14, TNC, COL21A1, GASK1B, APOE, IL21R, IDI1, AAK1, MINDY2, CBARP, CRELD1, EDIL3, GULP1, GRB10, TNFRSF12A, LRP1B, RAD54L2, HSPBAP1, DIRAS3, FICD, DOCK10, ARPC1B, RIPOR3, CAPN1, OSBPL1A, TNPO1, CTSK, PLXNB2, CCDC85B, F2RL2, LTBP3, BDKRB2, TBL1X, DSTN, LPIN1, COG6, TBX18, MMP19, PDPN, ACO2, SV2A, ATG4B, MDH1, IGFBP3, PLCXD1, OGT, SLC2A1, UGDH, SDF2L1, HOMER2, CLIP4, C11orf24, AP5Z1, ATP2A3, SHC2, DNAJC6, SYT11, MVD, WDR54, ATP5MC3, CDK5RAP2, BRD4, EPB41L1, PIR, CD9, PRRX1, TBC1D32, MTF1, MED1, ACTB, SPP1, FAM20C, HMGB1, MCUR1, MMP14, RRAGD, ATXN2L, SPSB1, C1GALT1, PPP1R7, CMKLR2, SLC38A2, NRBP2, PGD, DPYSL4, RNF185, TANC1, COL7A1, CD44, PTMS, PDZRN3, MSC, SH3BGRL, LPAR1, TRIM54, COMMD8, AP2M1, NDST1, ITPR1, PTGER2, CERK, ATP1B3, PNMA2, FAM13B, NUCB2, NCAM1, UBALD2, LFNG, PIK3R3, LGALS1, SERP1, ADCY8, NR1D1, WEE1, ATOH8, RPS21, IGFBP6, ATP6V1C1, ATP2A2, SREBF1, CLDN12, AGL, RNF112, ANXA1, PFDN2, PIGX, NEMP1, MAST1, TPM1, SH2D4A, CHMP3, MCFD2, SELENOT, DYNLT3, MGLL, FDFT1, TRIQK, AGRN, IGF2R, PXN, PLAGL2, PXK, MCF2L, SPRED3, HMGA1, PMEPA1, DPYSL2, RAB29, HSPA8, RPN1, APOL6, PAQR3, PPIF, IL11, ARHGAP22, CHI3L2, AKAP6, ZNF106, GSTA4, EIF1B, TFPI2, ATP5PB, GARS1, SLCO5A1, CTDSP1, UGGT1, L3HYPDH, ETS2, AHNAK2, VPS13A, NR1D2, MIEF1, SQLE, ESYT2, NDRG3, VGLL3, PAX8, TBL1XR1, PHGDH, DAGLB, PLAT, PAPPA2, SPX, NR0B1, ELF5, UBR4, BANF1, FBN2, FNDC4, SBF2, MILR1, BEX2, CYP1B1, WNT5A, GPX1, CXCL8, ADH5, EVI2A, GRM8, FHOD1, ARMCX3, METRN, MAFF, CD82, BAALC, INPP5A, XYLT1, IRF2BP2, ARL4C, DNASE2, CSRNP1, ERP44, MYEF2, GOLIM4, CTNS, P4HA1, ACTG1, GCLM, CLCN3, CYREN, COL1A2, DKK3, MAOA, SYDE1, GK5, ADCY7, ITGB1, LITAF, HSP90B1, HECW2, PLEKHA1, DPYSL3, EPHA2, RAB3B, BDKRB1, EEA1, KDELR3, SASH1, CYB561A3, ZNF25, CDH13, KANK1, LIPG, FKRP, TMEM109, AP3S1, TNRC6A, PRKAR1B, TMEM41B, LZTR1, MET, MAFK, SNAPC1, CD276, TBL2, ERAP2, MTRR, EMP1, SPOCK1, AMZ1, FBXO30, RUSC2, CYB5R3, RRP9, RELL2, ITGA5, EEF1A2, ID1, KANK2, SELENOH, ALCAM, PARD3, EREG, SREBF2, SNCG, TRIOBP, NHSL3, CDCA4, FGFR1, PEG10, SPATS2L, TPM4, ADK, SLC41A1, JAK1, EIF4B, GLUL, GPBP1, KIRREL1, GLIPR1, NRCAM, MYOF, SLC7A5, SH3BGRL2, LUM, PCSK5, PPP1R26, VAV3, C1orf198, YBX3, LGALS3, ZNF474, UPP1, NR2F1, EIF4A2, YIF1B, RRM1, TXN, PTGR1, CREB3L1, DCBLD1, IL36RN, PROS1, PLEKHG4, MATCAP1, ATP6V0A2, TFDP1, TTL, SLC26A2, KLF7, CCN5, CTSS, SCP2, CHAC1, NLRP12, PLPP3, IFIT3, MTSS1, MFSD12, GABARAPL1, IGF2BP2, GPC6, OGFRL1, ANXA2, SDC2, RNF10, SNX9, SPRR2D, CUEDC1, ZFP36L1, NRXN2, CNNM4, CEBPB, TRIB3, PDCD11, GPRIN3, RTL8C, CBL, GOLM1, MICAL2, YLPM1, HLA-DQB1, FPR1, ACSL3, DYNC1I2, GNPTAB, KLC2, ETV5, IP6K3, FAIM2, ANXA11, TRIB2, ZFAND3, BCL2L1, NUCKS1, EMC3, ANO10, ANK2, INSIG2, BAG3, MCM4, DNAJB11, PRRC2C, MDK, DNAJC22, CSNK1E, KDM6B, SMCR8, PAWR, IGFBP1, TNFRSF10B, SEMA5A, PCSK1, PLPPR4, MAP7D1, PDXK, CUL4B, VEPH1, SLCO2B1, CANX, MYO9B, MT2A, MAT2A, RTN4RL2, TMEM171, GLA, GPRC5A, TALDO1, UBC, TBX15, CLGN, SRXN1, ZNF609, RAB39B, DLC1, C1QTNF1, WDFY3, ADGRG1, TLK1, SYTL3, FTH1, IL1B, TWIST1, TNFAIP3, PAPPA, AXL, FLNB, PLAAT3, POLR3C, TMEM158, LRRN4CL, PTPRE, SH2D5, INSIG1, TMT1A, NQO2, IFNAR1, LAMB1, USP22, TMEM11, ZFTA, G6PD, STEAP3, NANS, MAN1A1, CAT, STARD9, TBC1D9, TRIML2, FAM91A1, HMGCR, RTN4, THBS2, APOH, ZNF804A, CPNE3, SPRYD3, ITGB3, ARIH2, ADORA2B, CCDC106, MTDH, LMTK2, TMED10, SRPX, SMG1, CD22, PSME4, ELMOD1, HBEGF, SNX24, TOMM40, TNFRSF9, ICAM5, CYFIP2, IL13RA2, DUSP5, BEX4, MARS1, FTL, PALLD, MAGED1, FOSL2, MTCL2, PLXDC2, PANX2, CLOCK, POLR2L, FLRT3, FSCN1, TRAM1, MAP3K20, HLA-DRB1, DOHH, DIRAS1, MARCHF9, SCRN1, AKR1C1, CHD2, ELOVL5, FOXRED2, TPI1, MPZ, ATG2A, APOBEC3C, PTEN, MFAP4, REPIN1, PTBP1, ALDOA, ADAM17, ATP6V0B, OSBP2, ABLIM3, STK40, HMGCS1, SYTL1, SQSTM1, FLRT2, ARHGEF28, ARHGAP21, TPP1, SENP2, ZFAND2A, CCL2, EIF5, SESTD1, RNF114, GFPT1, MYLK, SERPINB8, GALE, SQOR, DCN, FBXO42, GADD45A, ACTN4, ENO1, CD74, CLCN7, ARHGAP1, SEC61A1, OSGIN1, DPP4, SALL1, HIPK2, LMAN1, PLPP4, PKM, MARVELD1, SPRING1, MINK1, NRG1, EPDR1, MKNK2, AKR1B1, TGM2, GCLC, FABP3, ZNF48, MPRIP, ABCB4, SPEG, MMP15, SLC48A1, SLC37A2, C8orf88, HNRNPA2B1, BTN3A2, LMNB2, COL5A1, TIMP1, INHBE, STC2, SSC5D, LPIN2, HSPH1, RBM43, SGCD, ANXA6, SLC16A3, TANC2, ZEB2, FYRD1, TMEM165, HM13, CRYBG1, ULK1, KLHL29, IDS, ACSS2, ECE1, EMILIN2, PDGFRB, PLEC, HSPB1, USP11, ERG28, HMOX1, LPO, H1-10, PPP1R15A, MCRIP1, CD274, KLF5, PCYT2, CTSA, DCLK1, CDK17, FASN, CALD1, GDF15, CDC25B, TMBIM6, PFKFB3, PPP1CB, LAMC1, TENT5A, ERO1B, TMSB10, COX7B, NIPA2, PTGES, NOTCH3, SDHA, CNTNAP1, PLPP5, TGFB2, RSRC1, CXCL5, P4HA2, SNAI2, CDH4, PEBP1, APBB1IP, SLC47A1, SLC52A2, RSRP1, BTN3A1, PNMA1, PMP22, RPL7, ATP2B4, RASEF, COL6A3, SLC20A1, CIITA, ABCC3, HSD11B1, IL36B, RNF6, DDB1, GANAB, NAPA, RELB
Column: 42003_2024_6430_MOESM4_ESM.xlsx-RSL3_vs_Control-Gene_Symbol

Genes (1188): SLIT3, MXD4, TCAF1, SELENON, EMC3, TRAM1, ADAMTS6, MDM2, SH2D4A, GYG1, USP11, JAK1, LPIN2, GPCPD1, STEAP3, FOSL1, ABL2, ARL4C, UBE2Z, CHI3L1, ITGB1, ACLY, PTPRR, RAB27B, LMTK2, PELO, SRC, TIMP2, FBN2, MYO9B, SMCR8, COG6, CRELD1, ANO10, LIPG, GALE, HPCAL1, ANXA1, SLC43A3, ELMOD1, KIRREL1, IL1B, AHRR, TALDO1, SNCG, PTGR1, GPBP1, ARMCX3, TMED10, INPP4B, GOLIM4, VAC14, PPM1L, FN1, IL36B, DCBLD1, RUBCNL, SRGN, FKBP15, IGFBP1, SH2D5, CSAD, ANXA6, CD109, MCUR1, LTBR, CLGN, CCNG1, ABL1, MSMO1, SLC31A1, DCN, CTDSP1, RTN4RL2, PMP22, GSN, SELENOI, RPE, PTBP1, CMTM3, UTP4, OGFRL1, YDJC, MIEF1, SLC16A3, XPC, SLC39A14, NANS, INKA2, TP53INP2, PMAIP1, GCLC, ATP5PB, KLF5, PPP1CB, POLR3E, SASH1, LPIN1, HMGA1, PPARA, GOPC, VCAN, MAN1A1, QSOX1, PEBP1, PLEC, AGL, SLCO5A1, ABCC3, ALG2, PLEKHO1, FKBP9, CHRNA9, GNPDA1, CDC37, CLIC4, STAMBPL1, DHRS3, TMEM41B, UBE2H, ACO2, DMBX1, DGLUCY, SLC3A2, CCDC186, SLC66A1, PPP1R15A, PROS1, ECE1, PRPF4, OLFML2A, TPI1, MFSD12, NRBP2, BMPER, SPP1, MCAM, C12orf75, PDZRN3, SBSN, KLHL13, PLPPR4, NSMF, ATOH8, GDF15, GALNT11, ATP2B4, FDPS, C1GALT1, DDX10, TRIML2, FNDC4, IL13RA1, AKR1B10, SNTA1, C11orf24, CXCL5, PRKACB, LRRC32, RBM43, GPNMB, NDRG3, SCARB2, MED1, SEMA5A, TRIOBP, ETV4, COL5A1, AP5Z1, TENT5A, CTSA, GPRC5A, EXT1, GFPT1, FMNL3, WTAP, RNMT, PTEN, SKIC3, KIAA1549, RIMS3, TNFRSF10B, RPL7, LITAF, ARLN, ANXA4, MAPK1, YWHAQ, ACTN1, TRIQK, EIF5, CYB561A3, PCYOX1, TMSB4X, DZIP1, DMKN, ABCA1, COL1A2, IGFBP3, TCF7, PCCA, INSIG2, ADCY7, TOMM40, H1-0, MMP2, PACC1, KANK1, PKM, YWHAZ, HLA-DRB1, EPDR1, LARP1, CMKLR2, ZFTA, BDKRB1, TANC1, FER1L6, PTX3, ASPH, EFEMP1, SDHA, PDIA3, FERMT3, SREBF2, EDIL3, MATCAP1, PCYT2, RSRC1, FGFR1, SLCO2B1, SPX, CLDN12, NALCN, PGD, UBAC1, SAMD9L, NOP2, IER5L, FAM114A1, ZNF474, NIPA2, C1orf198, NAB1, KATNBL1, CD22, HSDL1, PXK, SDC2, TBL1X, PPP1R7, NRP2, CNTNAP1, PHGDH, MAT2A, MYDGF, LFNG, CDK5RAP2, POR, SPRR2D, ATP6V0D2, RPL7L1, HIPK2, SEC61G, KITLG, ACTN4, CUEDC1, REEP5, MAST1, PALLD, MXD1, PLK2, SCAMP4, HSP90B1, DDB1, ERG28, NMB, TPRA1, GNPTAB, NRXN3, TXN, FSCN1, UGGT1, LTBP1, STAT1, PGK1, CHMP3, SLC47A1, RRAGD, TNRC6A, CD46, COMMD8, TMBIM6, ATF5, MCRIP1, MTSS2, PNMA1, GSTP1, APOH, PCDH18, AMZ1, FAM20C, MDK, TCF25, CHST3, CREB3L1, PPP1R26, GREM1, DISP2, ADCY8, FAM13B, TMEM192, NR2F1, GK5, ANXA11, RIT1, PAQR3, ATP2A3, SPHK1, BCL2L1, DHCR24, MILR1, AP2M1, PALMD, DPYSL2, RRAD, PAWR, SLC25A1, NQO2, HMGCS1, TSC22D3, UNC13D, TBC1D9, ACSL3, MANF, UBALD2, APOE, ZNF25, NPLOC4, SLC2A1, AKR1B1, CAPN1, MAP7D1, RELL2, TMEM158, MYO10, LGR4, TFPI2, NDST1, ERO1B, MFAP4, HLA-DRB5, TRIM22, ELF5, TPM4, TNFAIP3, VIM, SLC26A2, IL6ST, KYNU, FLNB, GANAB, UQCRC1, TRAM2, AKR1C1, GPAT3, WEE1, SLC20A1, PSME4, P4HA2, CYREN, ACSL4, VGF, YBX3, ALDOA, CLOCK, DUSP5, NRXN2, MET, ID1, METRN, SLC48A1, PCDHGC3, MAPK7, CDH4, EHD2, FOXRED2, SAR1B, IL36RN, PPIF, THBS3, SAMD9, SH3BGRL, IDI1, ID2, KRT80, MACROH2A1, FKRP, ACTB, TUBA1A, TNPO1, HBEGF, IRF2BP2, CALD1, PTMS, SYBU, TLK1, ITGA5, ADRM1, MYEF2, RENBP, USP22, IFNAR1, ATXN2L, WDFY3, ZBTB2, PPP2R1A, PC, CPQ, GBP2, CEND1, SNAPC1, HSPH1, ARHGAP1, SSBP2, EPHA2, FDFT1, PLPP5, DBN1, MXRA8, M6PR, SYT11, POU2F2, CD9, ARHGAP28, NEURL1, CNNM4, TGFB2, KDSR, TRIM5, KCTD12, FTL, BDKRB2, RTN4, IL21R, KLF7, IDS, SEPHS2, REPIN1, INF2, HSD11B1, COTL1, HKDC1, LIPA, GULP1, KDELR3, SNTB2, LMAN1, PKD2, AHNAK2, BCAT1, NEMP1, FBXO42, ATP2B1, XYLT1, STC2, ADK, DPP4, MDN1, ITGB3, LAMB1, TTC29, MICAL2, BTN3A1, CALR, MFAP3L, AVEN, UNC5B, CDC25B, IRS1, TNFRSF10D, PANX2, MCC, IGFBP6, PLPP3, ZDHHC16, G6PD, ZNF106, LRRN3, APOBEC3C, NCAM1, RUVBL1, SLC25A12, CERK, TMT1A, CD163L1, MARVELD1, CD274, AAK1, UBTF, C5AR1, ATP6V0A1, HNRNPUL1, INPP5A, PDPN, TWIST1, MYL6, EREG, STK40, XIAP, AHR, TLR3, DRAP1, MINK1, SSC5D, PTPRE, RCAN1, INHBE, SMIM14, INSIG1, MYL6B, TCF4, OCIAD2, MARCHF9, RSRP1, TNFRSF12A, BAALC, BRD4, BACE2, NR1D1, DOHH, FICD, BHLHE40, CIITA, FRMD7, ID3, PTGER2, CYP1B1, TIMP3, UBA7, HMGB1, LCP1, NFKBIB, ATP6V0A2, TSPYL2, IL24, ARIH2, ZNF48, PDCD11, RPL22L1, COL21A1, EBP, APLP2, BEND7, PLEKHA1, MTCL2, GSPT2, ENPP2, PDXK, DPYSL3, ATP6V0D1, UGDH, LMNB2, MYH9, EPHX1, C8orf88, CTSB, EPB41L1, CYB5R3, GCNT1, ZFAND3, TPCN1, MAFF, PARD3, PDIA4, CHI3L2, PRKAR1B, ZBTB38, GSTA4, CNIH3, FBXL19, ANK2, ARL6IP5, SPATS2L, PLAU, MAFG, ANXA2, IGF2R, CADPS, TMEM11, CYFIP2, SFXN3, APOL6, UBR4, EIF4A2, GOLGA7B, TGFBI, PIP5KL1, BANF1, TIMP1, ERV3-1, DCK, NFIB, MMP19, IL13RA2, PCSK1, CTSK, MMP15, BHMT2, CH25H, TBC1D7, CD276, TBX18, CLCN7, FABP3, IGF2BP2, TFDP1, CEBPB, SLC7A11, FPR1, CRYBG1, SERP1, ZC3H18, BTN3A3, PIR, MAMLD1, PLXNA3, NUP58, DENND4B, LRP1B, TRIB2, LOXL2, AKIRIN1, FBXO27, TRIM25, MTHFD2L, S100A11, UPP1, DCLK1, ARPC5L, ELOVL5, FOSL2, TBC1D2, ABHD12, PTGFRN, AGRN, MVD, MOXD1, SNX24, YLPM1, ADAM19, LPAR1, TRIB3, NRCAM, PMEPA1, DNAJB1, CCDC74A, SNAI2, JAKMIP2, SEC22B, OXCT1, LIMS1, GASK1B, ATP5F1C, RAB1A, GDI2, HMOX1, WDR26, CAV1, IL11, TMX3, WDR54, SYTL1, FTH1, VEGFC, IDH2, ETS2, PAPPA, ROBO1, PLD1, TNFAIP8, ALDH3B1, TANC2, SHMT2, PRRX1, LRATD1, KCNJ2, TBL2, APPL1, LDHA, ADD3, BICC1, GPX8, MDH1, MAP1B, TNC, CD82, AMD1, BEX2, ASB1, RAD54L2, PLXNB2, GBP1, SYNPO, RAB31, SESTD1, TMEM54, GLUL, KEAP1, AP3S1, RNF10, EEF1A2, GPRIN3, COX7B, ARHGEF28, ZFAND2A, LZTR1, RNF6, MIMS1, ZEB2, ZNF804A, RAB3B, ACSS2, KLC2, SPSB1, DBI, SEMA3C, DSTN, PDGFRB, NDFIP1, TMEM33, SQLE, CA12, BEX1, ULK1, GPX1, LPO, SLC66A3, CLMN, FAIM2, TUSC3, SERPINB8, ICAM5, IDH3G, COL7A1, PXN, IRF5, CUL4B, SHC2, ETV5, PEG10, RAB10, SCRN1, TXNDC16, OSBPL1A, MT2A, THBS2, HECW2, SPARC, SDCBP, ADGRG1, LIMA1, VEPH1, TMEM233, FLRT3, NQO1, TXNRD1, MAGED1, BAIAP2, NAMPT, MLLT11, LAMC1, ALDH3A2, CD74, CD2AP, FYRD1, RIPOR3, SYDE1, SLK, CLCN3, ARPC1B, CTNS, CAPS, HS3ST2, PLAT, AJUBA, FBXL13, GCAT, FUT8, CCDC85B, MOCOS, NLRP12, ATF3, SLC37A2, SHB, GCLM, GATAD2A, APBB1IP, TBC1D32, GOLM1, CSF1, GM2A, GLIPR1, PRUNE2, MAOA, ZNF629, MGLL, IFIT3, DHCR7, VPS13A, ADAM17, EXOSC6, CLIP4, TOR4A, LSS, AGPAT3, SEC11C, KIFC3, LOX, NPTXR, TMEM165, AKAP12, MCM4, SREBF1, NGF, CDH13, ATG2A, DYNLT3, NUCKS1, KHSRP, FAM53C, RNF114, IFIT1, FADS2, SLC1A3, WNT5A, ADAMTS1, KANK2, RTL8C, MGST3, PIK3R3, C1QTNF1, IL17RA, GPC1, PLAAT3, PAX8, SPOCK1, RBMX, TRIM16, PFKFB3, ADAM10, OAS2, CPNE3, MCF2L, FKBP4, MIA3, HSPBAP1, PAPPA2, MCFD2, UGCG, GPC6, ORAI1, NUCB2, POM121C, PLPP4, PRSS23, HDGF, ADORA2B, ADH5, OGT, MPRIP, ATP6V1C1, CSNK1E, C11orf68, IL23A, GABARAPL1, TNS3, MYL9, L3HYPDH, PLEKHG4, EVI2A, CTBP2, CDCA4, KLHL8, ABCB4, TMOD2, LIMD2, OLFML3, SQSTM1, SOD2, RASEF, TMEM14A, WAC, DNASE2, NOTCH3, CCDC106, ANKRD27, ITGAX, RPS21, C14orf132, TRAF3, SLC41A1, ESYT2, VEGFA, ITPR1, TSPAN3, ITGA3, NR0B1, KLHL29, PNMA2, SPEG, NHSL3, EMP1, SCD, ERAP2, OSBPL10, CDH3, RARG, P4HA1, SRXN1, SEL1L3, RPN1, SEC61A1, FLYWCH1, ATP2A2, FBXO30, ABLIM3, MCTP2, F2RL2, CHAC1, P2RX7, PLCXD1, RAB11FIP2, CBL, LUM, ZFP36L1, RELB, PPP2CB, FASN, PARM1, SDC3, NAPA, PFDN2, MAP3K20, SNX12, PTGES, HSPA6, MAN1B1, SDF2L1, TBX15, SPRYD3, SNTB1, MYOF, SLC6A6, ENDOD1, TMSB10, AXL, RRAS, ABCC2, BTN3A2, CCR1, RRM2B, SPRED3, TPM1, TMEM109, SMG1, TMEM171, SEMA3E, THSD4, SALL1, HMGCR, BLVRB, SLC12A8, GPBP1L1, PCDH7, SELENOH, TMEM161B, FAM91A1, SYTL3, SELENOT, SENP2, BEX4, VGLL3, RHOA, FBN1, KLLN, CD63, EIF4B, SV2A, NRIP3, GRM8, GPX4, CRIM1, MAFB, MPZ, MTSS1, RUSC2, PCSK5, UNKL, MKNK2, CHD2, ITGB1BP1, ARHGAP22, MYLK, ITGA2, ODC1, PARG, H1-10, BRSK1, BAG3, SBF2, CCL2, KLHL5, HSPA5, CD44, HTRA1, MTRR, METTL9, GADD45A, RNF112, ZFYVE27, KDM6B, DNAJC22, GK, UBC, DDX60, POLR3C, SIRPA, SGCD, HM13, CDK17, EEA1, LGALS1, PIGX, IAH1, TJP2, TRIM54, EZR, DOCK10, CXCL8, PIM3, DIRAS1, LGALS3, FADS1, SLC52A2, RAB39B, SLC38A1, SEMA3B, FHOD1, CTSS, OSGIN2, HNRNPA2B1, CC2D2A, DKK3, NREP, PLXDC2, ATP5F1B, MYH15, DAGLB, JPT2, MAP3K6, ALCAM, PRRC2C, RAB29, ALDH2, CBARP, VCL, CPSF4, RRP9, EPB41L2, PPP1R12C, TTL, COL8A2, TPP1, MT1E, KMT2D, CUL3, ZNF609, COL6A3, ACTG1, HLA-DQB1, DTX3L, TBL1XR1, SPRING1, EMILIN2, NR1D2, VAV3, CSRNP1, NCOA3, HSPB1, POLR2L, CPA4, DNAJB11, CCN5, MORC2, CAT, SQOR, PSME1, ENO1, HOMER2, PLXND1, RRM1, EPS8, DPYSL4, AQP9, ATG4B, GJA1, CANX, HSPA8, TWF2, SLC16A7, EML5, FLNC, IP6K3, NRG1, RNF185, PHKA1, UCHL1, DYNC1I2, TBC1D4, ERP44, CBLB, ANO5, TAGLN2, OSBP2, COL6A2, MSI2, E2F7, SNX9, C1R, ATP1B3, MAFK, TGM2, DLC1, SLC25A3, SLC43A1, TGM1, TCIRG1, ZNF746, ATP1A2, MSC, MTF1, AFAP1L1, ICAM1, SH3BGRL2, OSGIN1, PCID2, TNFRSF9, GLA, SRPX, EIF1B, ATP5MC3, PLAGL2, ATP8B2, PDLIM5, SLC7A5, DNAJC6, ARHGEF6, YIF1B, GSDME, LRRN4CL, STARD9, ARHGAP21, ANO8, COPRS, ATP6V0B, MTDH, MGAT5, NCOA4, MMP14, ABCC9, TMTC1, SLC7A8, LTBP3, CTSL, AKAP6, FLRT2, SLC38A2, DCAF6, GNAI2, SH2B3, SCP2, GRB10, GSR, MAP1LC3B, DIRAS3, MINDY2, SHC1
Column: 42003_2024_6430_MOESM4_ESM.xlsx-RSL3_vs_Control-gene_name

Paper: PMC11183062
